Gene lists read by software from the paper's tables and supplementary files (Rummagene). Names were converted to human gene symbols, whatever the organism studied; row order is not kept.

Genes (10): ATP5PF F10 F11 F12 F2 F3 F5 F7 F8 F9
Column: 41598_2023_Article_50484.nxml--Function
Caption: with four different strategies: SSA-1, which incorporates chaotic mapping; SSA-2, which utilizes weight factors; SSA-**3**  Comparison of improvement strategiesF1AveStdF2F3F4F5F6F7F8F9F10F11F12

Paper: PMC10764786
